Paper: PMC4752881
Source: Rummagene, which extracts columns of genes from supplementary tables. Genes are given as human symbols even where the study used another organism, and not in the table's order.

Column: v1.xml-Table_1-Gene
Genes (8): CASP1, CXCL8, GCLC, GCLM, HMOX1, IL18, NQO1, SOD1

Column: v1.xml-Table_2-Unnamed_0; v1.xml-Table_3-Unnamed_0
Genes (9): CASP1, GCLC, GCLM, HMOX1, IL18, IL1B, NQO1, SOD1, TNF
